Paper: PMC4813147
Source: Rummagene, which extracts columns of genes from supplementary tables. Genes are given as human symbols even where the study used another organism, and not in the table's order.

Column: ijms-17-00283-s001.xlsx-Table_S2-Unnamed_16
Caption: Click here for additional data file
Genes (5): C5, C7, C12orf57, C2, C4A

Column: ijms-17-00283-s001.xlsx-Table_S3-Unnamed_13; ijms-17-00283-s001.xlsx-Table_S4-Unnamed_13
Caption: Click here for additional data file
Genes (8): C3, C9, C6, C7, C12orf57, C2, C4A, C5

Column: ijms-17-00283-s001.xlsx-Table_S4-Unnamed_14
Caption: Click here for additional data file
Genes (5): BAG6, PRB3, C6orf47, GPANK1, CLIC1
